Source: Rummagene, which extracts columns of genes from supplementary tables. Genes are given as human symbols even where the study used another organism, and not in the table's order.

Genes (146): ADA, ADAMTS8, ADCY1, ADGRG2, AGAP2, ANKFN1, ARK2C, ARTN, ASB8, ASMT, ATAD3C, ATP8A2, C10orf67, C4A, C4B, CA5B, CA8, CADPS, CAMK1G, CARMIL3, CATSPERE, CCL2, CCN5, CD2, CD3E, CD3G, CD8B, COL4A6, COMP, CPAMD8, CPZ, CYB561, CYP4A22, DDX3X, DDX3Y, DDX43, DHRS3, DIO2, DMRTC1B, DRP2, DSC3, DYNC1I1, EFCAB5, EIF1AX, EIF1AY, EIF2S3, FABP7, FAM20A, FAM228A, FH, FLT1, FST, GIPR, GLYAT, GMCL1, GREB1, GREB1L, GRIK3, GYG2, HBA2, HP, HSD11B1, HSFY2, ICAM5, IGF1, IGSF10, ISLR2, KCND3, KCNRG, KDM5D, KDM6A, KIFBP, KLK4, KRT4, LIAT1, LUM, LZTS1, MAP7D2, MCOLN3, MED13, MEGF11, MKX, MMEL1, MORN2, MOV10L1, MUSTN1, NCAPH, NLGN4Y, NOTCH1, NOX5, NRGN, NTRK1, NUDT4, NXPH3, OFD1, OOEP, PDE4C, PDGFRA, PGBD5, PLCXD1, PMEPA1, PNPLA4, PPP2R3B, PRKX, PRSS16, PTGFR, PTPN9, RALGPS2, RAP1GAP2, RARRES1, REEP1, RPS4X, RPS4Y1, SCRG1, SEL1L2, SEZ6L2, SHC3, SHH, SLC27A6, SLITRK4, SNRPG, SP4, SPRR3, SRRM3, SSC5D, STRA6, SULF1, SV2A, SYNM, TANGO6, TF, TMEM125, TMEM255A, TMEM97, TP53INP2, TPPP2, TXLNG, UPB1, USP9Y, UTY, VWA3B, WDR62, WWC3, ZFX, ZFY, ZRSR2
Column: Table_4.XLSX-Fold_change_across_tissues-Unnamed_1
Caption: or comparable sex-dependent expression in the hTN with respect to other tissues we examined (**Supplementary Table 4**)  Click here for additional data file

Paper: PMC6412153
